Paper: PMC10230019
Gene lists read by software from the paper's tables and supplementary files (Rummagene). Names were converted to human gene symbols, whatever the organism studied; row order is not kept.

Column: bmb-56-5-265.nxml--E3_ligase
Caption: involved gene was RNF168, followed by FBXW7 and HERC2 (10.78%, 38.6%, and 17.58%, respectively; **Table 1**)  Analysis of data in The Cancer Genome Atlas (TCGA) cBioPortal indicates genetic alterations of E3 ligase in several types of cancerRNF8RNF20/40RNF53 (BRCA1)RNF126RNF138RNF168RNF169Skp2FBW7HERC2WWP2
Genes (8): FBXW7 RNF138 RNF8 RNF169 HERC2 WWP2 RNF126 RNF168
